Paper: PMC13723103
Source: Rummagene, which extracts columns of genes from supplementary tables. Genes are given as human symbols even where the study used another organism, and not in the table's order.

Column: v1.xml-Table_1-Cluster-ID
Genes (8): C2, C4A, C9, C5, C3, C12orf57, C7, C6
